Paper: PMC5681349
Source: Rummagene, which extracts columns of genes from supplementary tables. Genes are given as human symbols even where the study used another organism, and not in the table's order.

Column: v1.xml-Table_2-GeneAbbriviation
Genes (11): PHACTR1 SP1 PACRG FOXA3 NR1H3 MYPOP PPARG CNNM1 SLC7A11 RSPH6A SEMA3A
